Gene lists read by software from the paper's tables and supplementary files (Rummagene). Names were converted to human gene symbols, whatever the organism studied; row order is not kept.

Genes (16): SELENOV SELENOS SELENOH MSRB2 SELENOI SELENOP SELENOK SELENON SELENOF SELENOM SELENOO SELENOW DIO2 DIO3 SELENOT DIO1
Column: antioxidants-09-00420.nxml--Selenoprotein
Caption: one or more selenium atoms usually in the form of a selenocysteine (Sec) moiety (**Table 1**)  An overview of 24 selenoproteins and some of their functionsGPx1GPx2GPx3GPx4GPx6TrxR1TrxR2TrxR3DIO1DIO2DIO3MSRBSELENOFSELENOHSELENOISELENOKSELENOMSELENONSELENOOSELENOPSELENOSSELENOTSELENOVSELENOW

Paper: PMC7278812
